Gene lists read by software from the paper's tables and supplementary files (Rummagene). Names were converted to human gene symbols, whatever the organism studied; row order is not kept.

Genes (21): GJA1, GJA10, GJA3, GJA4, GJA5, GJA8, GJA9, GJB1, GJB2, GJB3, GJB4, GJB5, GJB6, GJB7, GJC1, GJC2, GJC3, GJD2, GJD3, GJD4, GJE1
Column: CAI2-3-e128.nxml-Table_1-Gene

Paper: PMC11212300
